Source: Rummagene, which extracts columns of genes from supplementary tables. Genes are given as human symbols even where the study used another organism, and not in the table's order.

Genes (1384): ABCA1, ABCA10, ABHD5, ABI3BP, ABL2, ABLIM1, ABR, ABTB2, ABTB3, ACTB, ACTN1, ACTN2, ADAM12, ADAM23, ADAMTS17, ADAMTS18, ADAMTS19, ADAMTS3, ADAMTS6, ADAMTS9, ADAMTSL1, ADAMTSL3, ADARB2, ADCY1, ADCY2, ADCY5, ADCY8, ADCY9, ADCYAP1R1, ADHFE1, ADIRF, ADK, ADRA1A, ADRA1B, AEBP1, AEBP2, AFAP1, AFDN, AFF2, AFF3, AFMID, AGBL1, AGBL4, AGPAT4, AHI1, AIG1, AK5, AKAP13, AKAP9, ALCAM, ALDH3A2, ALK, ALOX5AP, AMOTL1, AMPH, AMZ1, ANAPC16, ANGPT1, ANK1, ANKDD1A, ANKH, ANKRD11, ANKRD18A, ANKRD29, ANKRD33B, ANKRD34B, ANKRD36, ANKRD36B, ANKRD36C, ANKRD44, ANKRD6, ANKS1B, ANO3, ANO4, ANO6, ANXA5, APBA2, APOC1, APOE, ARAP2, ARGLU1, ARHGAP12, ARHGAP24, ARHGAP26, ARHGAP28, ARHGAP32, ARHGAP4, ARHGAP42, ARHGAP5, ARHGEF4, ARID5B, ARL15, ARL17B, ARL4C, ARL6IP1, ARMC3, ARMC9, ARPP19, ARPP21, ASAP1, ASIC2, ASPA, ASTN2, ASXL3, ATCAY, ATF3, ATF4, ATL2, ATOSA, ATP1A1, ATP1A3, ATP1B1, ATP1B2, ATP1B3, ATP2B1, ATP5F1E, ATP8A1, ATP8A2, ATRNL1, B2M, B3GALT5, B3GLCT, BAALC, BACH1, BACH2, BAIAP2, BASP1, BAZ2B, BBS9, BBX, BCL11B, BCL2, BDP1, BICC1, BICD1, BNC2, BNIP3L, BOD1L1, BPTF, BRINP1, BRINP2, BTBD10, BTBD9, C1QB, C1QC, C1orf21, C3, C4orf50, C6orf141, C8orf34, CA12, CA2, CA8, CABLES1, CACHD1, CACNA1D, CACNA1E, CACNA2D3, CACNB2, CACNG2, CACNG5, CADM1, CADM2, CADPS, CALB1, CALB2, CALCRL, CALD1, CALM1, CALM3, CALN1, CAMK1D, CAMK2B, CAMK2D, CAMK2G, CAMK2N1, CAMK4, CAMKMT, CAMTA1, CARNMT1, CARNS1, CCDC3, CCDC6, CCDC7, CCDC85A, CCDC88A, CCDC88C, CCK, CCNG2, CCNH, CCNI, CCNY, CCSER1, CD22, CD226, CD44, CD63, CD81, CDC14B, CDC40, CDC42BPB, CDH10, CDH11, CDH12, CDH13, CDH18, CDH20, CDH6, CDH8, CDIN1, CDK17, CDK6, CDKL1, CDKN1C, CDR2, CDYL2, CELF2, CEMIP2, CEP126, CEP290, CERCAM, CFAP44, CFAP54, CFAP61, CGGBP1, CHD5, CHI3L1, CHL1, CHN1, CHORDC1, CHRM2, CHRM3, CHRNA7, CIRBP, CIT, CKB, CLASP2, CLDND1, CLIC4, CLIP2, CLSTN1, CLSTN2, CLU, CLVS1, CMIP, CMYA5, CNKSR2, CNTN4, CNTN5, CNTN6, CNTNAP2, CNTNAP4, CNTNAP5, COCH, COL12A1, COL21A1, COL24A1, COL25A1, COL27A1, COLGALT2, CPEB2, CPEB4, CPLANE1, CPM, CPNE5, CRACD, CRACDL, CRB1, CREBRF, CREG2, CRYAB, CRYBG3, CSF1R, CSF3R, CSGALNACT1, CSMD1, CTNNA1, CTNNA2, CTNNA3, CTSD, CTTNBP2, CXCL14, CXXC4, CYFIP1, CYLD, CYP46A1, CYP7B1, DAAM1, DAB1, DACH1, DAPK2, DBI, DCC, DCDC1, DCLK1, DDIT3, DDIT4, DDX3X, DENND2A, DENND2B, DENND3, DGKB, DGKD, DGKG, DGKH, DGKI, DGKZ, DIAPH2, DIO2, DIXDC1, DKK3, DLC1, DLG1, DLGAP1, DLGAP2, DMD, DNAH6, DNAJA1, DNAJB1, DNAJB6, DNER, DNM1, DNM3, DOCK10, DOCK11, DOCK3, DOCK4, DOCK5, DOCK9, DPH6, DPP10, DPP6, DPYD, DPYSL2, DPYSL3, DPYSL5, DRC11, DRD1, DRD2, DSCAM, DSCAML1, DST, DTNA, DTNBP1, DYNC1I1, DYNC2I1, DYNLL1, DYRK1A, E2F3, EBF1, ECPAS, EDIL3, EDNRB, EEF1A1, EEF2K, EFEMP1, EFR3A, EGLN3, EIF1, EIF1B, EIF2B3, EIF5, ELAVL2, ELAVL3, ELAVL4, ELL2, ELMOD1, EML1, EML4, ENAH, ENOSF1, EPB41, EPB41L2, EPB41L4A, EPB41L5, EPHA5, EPHA6, EPHA7, EPHB1, EPHX4, EPN2, EPS8, ERBB4, ERBIN, ERC2, ERICH1, ERO1B, ESRRG, ETV5, ETV6, EXT1, EYA1, EYA4, EYS, FA2H, FAIM2, FAM110B, FAM13A, FAM171A1, FAM228B, FAM81A, FARP1, FARS2, FAT3, FAT4, FBXL7, FBXO32, FBXO34, FCER1G, FCGBP, FCHSD2, FGF12, FGF13, FGF14, FGFR3, FHOD3, FIGN, FKBP5, FLNB, FLRT2, FMN1, FNBP1, FNBP1L, FNDC3B, FOCAD, FOS, FOXN2, FOXN3, FOXO1, FOXP1, FOXP2, FRAS1, FREM1, FREM2, FRMD3, FRMD4A, FRMD4B, FRMPD2, FRRS1, FSD1L, FSTL4, FSTL5, FTCDNL1, FTH1, FTL, FUT9, FXYD6, GAB1, GAB2, GABBR2, GABPB2, GABRA1, GABRA2, GABRA5, GABRB1, GABRB2, GABRB3, GABRG3, GAD1, GAK, GALNT8, GAPDH, GAREM1, GARNL3, GAS7, GFRA1, GINS3, GIPC1, GLCCI1, GLDN, GLRA2, GLUL, GMDS, GNAI1, GNAL, GNAS, GNG2, GNG7, GOLGA8A, GOLGA8B, GOLIM4, GPC5, GPC6, GPI, GPM6A, GPR149, GPR158, GPR75-ASB3, GPR88, GPRIN3, GREB1L, GRIA2, GRIA3, GRIA4, GRID2, GRIK1, GRIK2, GRIK3, GRIN2A, GRIN2D, GRIN3A, GRIP1, GRIP2, GRK3, GRM1, GRM3, GRM5, GRM7, GRM8, GRN, GSG1L, GTF2F2, GUCY1A1, GUCY1A2, GULP1, H2AZ1, H3-3A, H3-3B, HBP1, HCN1, HDAC9, HEPACAM, HERC2, HERPUD1, HFM1, HIF1A, HIVEP1, HIVEP3, HLA-B, HLA-DRA, HNRNPH1, HNRNPH3, HOMER1, HP1BP3, HPSE2, HRH1, HRH2, HS3ST5, HS6ST2, HS6ST3, HSD17B4, HSP90AA1, HSP90AB1, HSP90B1, HSPA1A, HSPA1B, HSPA2, HSPA5, HSPA8, HSPB1, HSPB8, HSPH1, HTR2C, HTR4, HYDIN, IARS1, IDS, IFRD1, IGF1, IGF1R, IGFBP7, IGSF21, IKZF2, IL4R, INPP4B, INPP5A, INPP5D, INSR, INTS6, INTU, IQCJ-SCHIP1, IQGAP2, IRAK1BP1, IRS2, ITGA8, ITGA9, ITGAV, ITGB8, ITPK1, ITPR1, ITPR2, IVNS1ABP, JAKMIP1, JAKMIP3, JAM3, JCAD, JPH1, JUN, KALRN, KANK1, KAZN, KBTBD12, KCNC1, KCNC2, KCND2, KCNH4, KCNH7, KCNIP1, KCNIP2, KCNIP4, KCNJ3, KCNJ6, KCNK1, KCNK2, KCNMA1, KCNN2, KCNN3, KCNQ3, KCNQ5, KCNT2, KCTD1, KCTD16, KCTD8, KHDRBS2, KHDRBS3, KIAA1217, KIF26B, KIT, KLC1, KLF12, KLHL13, KLHL2, KLHL24, KLHL32, KLHL4, KLHL5, KNOP1, L3MBTL4, LAMA2, LAMA3, LAMA4, LAMB1, LAMP2, LAPTM5, LARP1, LCORL, LDB2, LDB3, LDLRAD3, LDLRAD4, LHFPL2, LHFPL3, LHFPL6, LIMA1, LIMCH1, LIN28B, LINGO2, LMF1, LMO3, LMO7, LMTK1, LNX1, LONRF2, LPAR1, LPL, LPP, LRAT, LRBA, LRFN2, LRFN5, LRMDA, LRP12, LRP1B, LRP8, LRRC39, LRRC3B, LRRC49, LRRC4C, LRRC7, LRRC8B, LRRC9, LRRFIP1, LRRFIP2, LRRIQ1, LRRK2, LRRN1, LRRTM3, LRRTM4, LTBP1, LUC7L3, LYPD6, LYPD6B, MACF1, MACROD2, MAF, MAGI1, MAGI2, MAGI3, MAML2, MAN1A1, MAN2A1, MAOB, MAP1B, MAP1LC3B, MAP2, MAP3K5, MAP4K4, MAPK4, MAST1, MAST2, MAST4, MAT2A, MBNL1, MBNL2, MBOAT2, MBP, MCC, MCF2L2, MCL1, MCTP1, MCTP2, MDN1, MED12L, MEF2C, MEIS2, MFAP3L, MFN1, MGAT4C, MGST1, MICAL2, MID1IP1, MITF, MKLN1, MLLT3, MMD2, MME, MOB3B, MOBP, MOG, MOXD1, MPDZ, MPHOSPH8, MPPED1, MPPED2, MRAS, MRPS6, MRTFB, MSI2, MSR1, MT-ATP6, MT-CO1, MT-CO2, MT-CO3, MT-ND1, MT-ND4, MT-ND5, MT1E, MT1F, MT1G, MT1H, MT1M, MT1X, MT2A, MT3, MTCL1, MTSS1, MYO16, MYO1B, MYO1E, MYO1F, MYO3A, MYO5A, MYO5B, MYO6, MYO9B, MYRF, MYRIP, NALF1, NAMPT, NAP1L3, NAPB, NASP, NAV1, NAV2, NAV3, NCALD, NCAM2, NCAN, NCKAP5, NDST3, NECAB1, NEDD4L, NEK10, NELL1, NELL2, NETO2, NFATC2, NFIB, NFIX, NFKBIA, NGEF, NHS, NHSL1, NIN, NKTR, NLGN1, NLGN4Y, NNAT, NOS1AP, NPAS2, NPAS3, NPC2, NPEPPS, NPM1, NPTXR, NR2F1, NR2F2, NR3C2, NRCAM, NRG1, NRG3, NRGN, NRIP3, NRP1, NRP2, NRXN1, NRXN3, NT5DC1, NTM, NTN4, NTRK2, NTRK3, NUAK1, NUFIP2, NUPR1, NXPH1, NXPH2, OAZ1, OBSCN, OLFM1, ONECUT2, OPCML, OPRM1, OSBPL1A, OSBPL3, OSBPL8, OTUD7A, OVCH1, OXR1, P4HA1, PABPC1, PACRG, PACS1, PAK3, PALD1, PALLD, PAM, PAMR1, PAPOLA, PAPSS1, PARD3, PARD3B, PARP8, PASK, PAWR, PBX3, PCDH10, PCDH11X, PCDH11Y, PCDH15, PCDH19, PCDH7, PCGF5, PCLO, PCP4, PCSK1N, PCSK5, PDCD7, PDE10A, PDE1A, PDE1B, PDE3A, PDE3B, PDE4B, PDE4D, PDE7B, PDIA6, PDK4, PDLIM5, PDZD2, PDZRN3, PDZRN4, PEAK1, PEBP1, PELI1, PENK, PEX5L, PFKP, PGAP1, PGCKA1, PHACTR1, PHACTR2, PHACTR3, PHKA1, PHYHIPL, PID1, PIM3, PIP5K1B, PKIA, PKNOX2, PKP2, PKP4, PLA2G4C, PLCB1, PLCB4, PLCE1, PLCH1, PLCL1, PLCL2, PLCXD3, PLD3, PLD5, PLEKHA5, PLEKHA6, PLOD2, PLP1, PLPPR1, PLS3, PLXDC2, PLXNA4, PMP2, PNMA2, PNN, PODXL2, POLN, POLR2F, PPA1, PPARG, PPFIA2, PPFIBP1, PPM1E, PPM1H, PPM1K, PPP1R16B, PPP1R1B, PPP1R9A, PPP2R2A, PPP2R2C, PPP3CA, PPP4R4, PPP6R2, PRAG1, PRB2, PRDM11, PRELID2, PREX2, PRICKLE2, PRKAG2, PRKAR2A, PRKAR2B, PRKCA, PRKCB, PRKCE, PRKCH, PRKD1, PRLR, PRNP, PROX1, PRPF38B, PRRC2C, PSD3, PSME4, PTBP3, PTCH1, PTCHD4, PTGES3, PTK2B, PTMA, PTN, PTPDC1, PTPN13, PTPN5, PTPRE, PTPRJ, PTPRO, PTPRQ, PTPRS, PTPRT, PTPRZ1, QDPR, QKI, QTMAN, RAB30, RAB3C, RAB3IP, RAB40B, RALGAPA2, RALGPS1, RALYL, RANBP17, RAP1GAP, RAPGEF2, RAPGEF5, RARB, RASA1, RASGEF1B, RASGEF1C, RASGRF1, RASGRF2, RASGRP1, RASGRP3, RASSF8, RBFOX1, RBM20, RBM25, RBM8A, RBMS1, RBMS3, RBPMS, RC3H1, RCAN2, RELCH, RELN, RERG, RETREG1, REV3L, RFX3, RGS12, RGS20, RGS6, RGS7, RGS9, RHBDF2, RHOBTB1, RIC8B, RIMBP2, RIMS1, RIMS2, RIT2, RNF130, RNF144A, RNF150, RNF157, RNF182, RNF19A, RNF213, RNF220, RNF24, RNPC3, ROBO2, ROCK2, ROR1, RORA, RPH3A, RPL11, RPL13, RPL19, RPL28, RPL35, RPL41, RPLP1, RPLP2, RPS19, RPS24, RPS27, RPS28, RPS6, RPS6KA5, RPS6KC1, RSAD2, RSPO2, RTN1, RTTN, RUFY2, RUNX2, RYBP, RYR2, RYR3, S100A11, S100A6, S100PBP, SACS, SAMD4A, SAMD4B, SAMSN1, SAP18, SCAMP5, SCAPER, SCARB1, SCG3, SCIN, SCMH1, SCN2A, SCN3A, SCN4B, SDK1, SEC14L5, SELENOP, SEM1, SEMA3A, SEMA3B, SEMA6D, SERF2, SERINC1, SERINC5, SERPINB9, SERPINI2, SESN3, SET, SETBP1, SEZ6L, SGCD, SGCZ, SGIP1, SGK1, SGK3, SGMS1, SGPP2, SH3BGRL2, SH3BGRL3, SH3GL2, SH3PXD2A, SH3RF2, SH3RF3, SHC3, SHISA6, SHROOM3, SHTN1, SIDT1, SIK3, SIPA1L1, SIPA1L2, SIPA1L3, SLC11A1, SLC12A2, SLC13A3, SLC16A10, SLC1A2, SLC1A3, SLC20A1, SLC22A15, SLC22A3, SLC24A2, SLC24A3, SLC25A12, SLC25A48, SLC26A4, SLC27A1, SLC30A4, SLC35F3, SLC38A1, SLC38A11, SLC38A2, SLC39A12, SLC3A2, SLC44A1, SLC44A5, SLC4A10, SLC4A4, SLC4A8, SLC5A11, SLC5A3, SLC6A1, SLC6A11, SLC6A15, SLC6A6, SLC7A2, SLC8A1, SLC9A7, SLC9A9, SLCO2B1, SLCO3A1, SLF2, SLIT1, SLIT2, SLIT3, SMAD1, SMAD3, SMPD3, SNAP25, SNAP91, SNCA, SNCAIP, SNED1, SNTB1, SNTG1, SNTG2, SNX19, SNX29, SOBP, SOCS6, SON, SORBS1, SORBS2, SORCS1, SORCS2, SORCS3, SORL1, SOX5, SOX6, SP3, SPARC, SPARCL1, SPATA13, SPATA6, SPATS2L, SPECC1, SPHKAP, SPIRE1, SPOCK1, SPON1, SPP1, SQSTM1, SRCIN1, SREBF2, SRGAP1, SRGAP3, SRRM1, SRRM4, SRSF2, SRSF3, SRSF7, SSBP2, ST18, ST6GAL1, ST6GALNAC3, ST8SIA5, STARD13, STARD4, STK32A, STMN1, STOM, STRIP2, STRN, STXBP5L, SUMF1, SV2A, SV2C, SVEP1, SYBU, SYN2, SYN3, SYNDIG1, SYNDIG1L, SYNE1, SYNPO2, SYNPR, SYT1, SYT17, SYTL4, TAC1, TAF1D, TAFA1, TAFA2, TAFA4, TANC2, TBC1D8, TBL1X, TCAF1, TCF4, TEAD1, TECPR2, TENM1, TENM2, TENM3, TERF2IP, TESC, TESPA1, TFEC, TGFB2, THRB, THSD4, THSD7A, THSD7B, TIMM23B, TIMP2, TJP1, TLE4, TLL1, TLN2, TMEFF2, TMEM108, TMEM131L, TMEM132B, TMEM132C, TMEM144, TMEM163, TMEM65, TMSB10, TMSB4X, TMTC1, TMTC2, TNFSF13B, TNIK, TNPO1, TNR, TNRC18, TOMM70, TOX, TOX2, TOX3, TP53TG5, TPD52L1, TPT1, TRAK2, TRHDE, TRIO, TRPC4, TRPC5, TRPS1, TSGA10, TSHZ2, TSHZ3, TSPAN5, TTC3, TTN, TUBA1B, TULP4, TUSC3, TXNIP, UACA, UBASH3B, UBB, UBC, UCHL1, UGGT2, UNC13B, UNC13C, UNC5C, UNC5D, UPF3A, USP13, USP25, UTRN, VAMP2, VAT1L, VAV2, VAV3, VCAN, VIM, VPS13A, VSNL1, VSTM2A, VSTM2B, VSTM2L, VWC2, VWC2L, WAC, WASF1, WASF3, WDR17, WDR49, WIPF3, WLS, WSB1, WWC2, WWOX, WWTR1, XKR4, XKR6, XYLT1, YBX1, YPEL1, YPEL3, YWHAG, YWHAH, YWHAQ, ZBTB16, ZBTB20, ZC3H12C, ZEB2, ZFAND5, ZFHX3, ZFHX4, ZFP36L1, ZFP36L2, ZFPM2, ZIC1, ZKSCAN1, ZMAT1, ZNF189, ZNF365, ZNF385B, ZNF385D, ZNF521, ZNF536, ZNF608, ZNF706, ZNF780B, ZNF804B, ZNF83, ZNF831, ZNRF3, ZSWIM6
Column: 13073_2025_1519_MOESM1_ESM.xlsx-Table_S8_DLB_PDD_vs_NCI-Table_S8_DEGs_across_8_major_cell_types_in_LBD_PDD_and_DLB_vs_NCI

Genes (1211): ABCA1, ABCA10, ABCA2, ABCA6, ABCA8, ABCA9, ABCC4, ABCC9, ABHD3, ABHD5, ABI3BP, ABR, ACER2, ACTA2, ACTG1, ACTN4, ADAM28, ADAMTS18, ADAMTS19, ADAMTS9, ADAMTSL3, ADARB2, ADCY5, ADCY8, ADGRB3, ADGRE2, ADGRL3, ADGRV1, ADK, ADM, AFAP1L1, AFAP1L2, AGAP1, AGBL4, AIG1, AK5, AKAP13, AKAP6, AKR1C1, ALCAM, ALDH1A1, ALDH1A2, ALPK1, ALPL, AMER2, ANGPT2, ANK2, ANK3, ANKFN1, ANKRD11, ANKRD18A, ANKRD28, ANKRD37, ANKS1A, ANKS1B, ANLN, ANO2, ANO3, ANO4, ANOS1, ANP32A, ANTXR2, ANXA3, ANXA5, AOAH, AOPEP, APBA2, APBB2, APC, APP, ARAP2, ARFGEF3, ARGLU1, ARHGAP10, ARHGAP18, ARHGAP24, ARHGAP25, ARHGAP26, ARHGAP5, ARID4A, ARL15, ARL17A, ARLN, ARMC3, ARNT2, ARPP21, ASIC2, ASRGL1, ASTN2, ATF3, ATF4, ATM, ATOSA, ATP10B, ATP10D, ATP1A1, ATP1B3, ATP5F1E, ATP8A1, ATP8A2, ATRNL1, B2M, B3GNT2, BACH1, BACH2, BBS2, BCAS1, BCKDHB, BHLHE40, BICC1, BMP2K, BNIP3L, BRD2, BSG, BTG1, BTNL9, BZW1, C10orf90, C12orf76, C3, CA2, CACNA1A, CACNA1B, CACNA1C, CACNA1D, CACNA1E, CACNA2D1, CACNA2D3, CACNB2, CADM1, CADM2, CALD1, CALM1, CALN1, CAMK2G, CAMK2N1, CAMK4, CAMLG, CAPZB, CARD11, CAVIN1, CAVIN2, CBLB, CC2D2B, CCBE1, CCDC85A, CCND2, CCNL1, CCNY, CCSER1, CD163, CD34, CD38, CD55, CD59, CD63, CD86, CD9, CDC14B, CDC37, CDC42BPA, CDH11, CDH12, CDH13, CDH19, CDH2, CDH20, CDH8, CDK14, CDKN1C, CEBPD, CELF2, CEMIP, CEMIP2, CENPP, CERCAM, CFAP43, CFAP44, CFAP54, CFH, CFL1, CGNL1, CHD3, CHI3L1, CHRM5, CHST11, CHSY1, CIITA, CLDN5, CLDND1, CLIC1, CLIP4, CLK1, CLMN, CMIP, CMTM7, CMYA5, CNDP1, CNKSR3, CNP, CNTN2, CNTN4, CNTN5, CNTNAP2, CNTNAP4, COBL, COL15A1, COL4A3, COL4A5, COL8A1, COLEC12, COLGALT2, CORO2B, COX6A1, COX6C, COXFA4L2, CPEB2, CPEB4, CPED1, CPQ, CPVL, CREB5, CRY1, CRYAB, CRYBG3, CSF1R, CSF2RA, CSGALNACT1, CSMD1, CSMD3, CSRNP3, CSTB, CTNNA2, CTNNA3, CTNND1, CTNND2, CTSD, CUL1, CYFIP1, CYLD, CYP7B1, CYRIB, CYSLTR2, CYSTM1, DAAM2, DAB1, DACH1, DCAF6, DCC, DCLK1, DDIT4, DDX3X, DDX3Y, DDX5, DENND3, DEPP1, DEPTOR, DGKB, DGKI, DHCR24, DIP2C, DISC1, DLC1, DLEU7, DLG2, DLGAP1, DLGAP2, DLL4, DMD, DNAH11, DNAH6, DNAJA1, DNAJB1, DNAJC6, DNER, DNM2, DNM3, DOCK1, DOCK10, DOCK3, DOCK5, DOCK9, DPH6, DPP10, DPP6, DPYD, DSCAML1, DST, DTNA, DUSP1, DUSP6, DYNC1I1, DYNC2H1, DYNC2I1, DYNLL1, DYSF, EAF2, EDIL3, EDN1, EDNRB, EEF1A1, EEF1B2, EEIG2, EFR3B, EGFL7, EIF1, EIF1B, EIF2S2, EIF4G2, EIF5, ELAPOR2, ELP4, EMCN, EMP2, ENOX1, ENPP2, EPAS1, EPHA6, EPN2, EPS8, ERBB3, ERBB4, ERC2, ERG, ERICH1, ERO1A, ERO1B, ESRRG, ETNPPL, ETV6, EVA1B, EXOC6B, EYA1, F3, FA2H, FAM110B, FAM13A, FAM13C, FAM168A, FAM171A1, FAM177B, FAM241A, FAM89A, FAT3, FAU, FBLN1, FBN1, FBXL7, FBXO32, FCGR2A, FGD6, FGF1, FGF14, FGFR1, FGFR2, FGFR3, FIGN, FKBP1A, FKBP5, FLNA, FLRT2, FLT1, FLVCR2, FMO2, FN1, FNDC3B, FOCAD, FOLH1, FOS, FOSL2, FOXN3, FOXO3, FOXP2, FREM2, FRMD3, FRMD4A, FRMD5, FRMPD4, FRY, FSD1L, FSTL4, FSTL5, FTH1, FTL, FUT8, FUT9, FYB1, FYN, GAB2, GABBR2, GABRB1, GABRB3, GADD45B, GALNT13, GALNT18, GALNT2, GALNTL6, GAPDH, GAS7, GDAP1, GHR, GINS3, GJC1, GLUL, GNAI1, GNAL, GNAO1, GNAS, GNG2, GNG7, GPAM, GPC4, GPC5, GPC6, GPHN, GPM6B, GPR158, GPRC5B, GPX3, GRB2, GREB1L, GRIA1, GRIA2, GRIA3, GRIA4, GRID1, GRID2, GRIK1, GRIK2, GRIN2A, GRIN2B, GRIP1, GRK3, GRK5, GRM3, GRM5, GRM7, GUCY1A1, GUCY1A2, H2AX, H2AZ1, H3-3A, H3-3B, HAMP, HAPLN2, HEATR5B, HECW2, HEG1, HES4, HEXIM1, HGF, HHIP, HIC1, HIF1A, HIGD1B, HILPDA, HIP1, HIVEP3, HNRNPDL, HNRNPH1, HNRNPH3, HNRNPK, HNRNPU, HP1BP3, HPGDS, HS3ST5, HSP90AA1, HSP90AB1, HSP90B1, HSPA1A, HSPA1B, HSPA8, HSPD1, HSPH1, HTR2C, HTR4, HYAL2, IFI16, IFI44, IFITM2, IFRD1, IGF1R, IGFBP5, IGFBP7, IGSF11, IGSF21, IKZF1, IKZF2, IL10RA, IL17RA, IL1RAPL1, IL1RAPL2, IL3RA, IL4R, IMMP2L, INPP4B, INPP5A, INPP5D, IPCEF1, IQCJ-SCHIP1, IRS2, ISM1, ISYNA1, ITGA2, ITGB8, ITM2A, ITM2C, ITPKB, ITPR2, JAK2, JAK3, JAKMIP2, JAKMIP3, JCAD, JUN, JUNB, JUND, KALRN, KANK1, KAZN, KCNAB1, KCNC2, KCND2, KCNE4, KCNH8, KCNIP1, KCNIP4, KCNJ2, KCNJ3, KCNQ3, KCNQ5, KCNT2, KCTD12, KCTD8, KCTD9, KDM2A, KDM3A, KHDRBS3, KIAA0825, KIAA1217, KIAA1328, KIAA1958, KIF1B, KIF1C, KIF6, KIRREL3, KLF6, KLF9, KLHL29, KLHL32, KLHL4, KNOP1, KTN1, L3MBTL4, LAMA2, LAMA4, LANCL1, LAT2, LCNL1, LDB2, LDHA, LGALS1, LHFPL2, LHFPL3, LIFR, LIMCH1, LMNA, LPAR1, LPIN2, LPL, LRCH1, LRMDA, LRP1, LRP1B, LRP8, LRRC32, LRRC4C, LRRC7, LRRIQ1, LRRTM3, LRRTM4, LSAMP, LTBP2, LUZP2, MAFF, MAGI1, MAGI2, MALT1, MAML2, MAML3, MAN2A1, MAP1LC3B, MAP2K1, MAP7, MAPK10, MAPT, MAT2A, MBP, MCF2L, MCTP1, MDGA2, MEF2C, MEGF10, MEIS2, MFAP3, MGAT4A, MGAT4C, MGLL, MINDY3, MIS18BP1, MLLT3, MLXIP, MMRN2, MOBP, MOG, MOSMO, MPDZ, MRAS, MRPS6, MS4A6A, MSRA, MT-ATP6, MT-CO2, MT-CO3, MT-CYB, MT-ND1, MT-ND2, MT-ND3, MT-ND4, MT1F, MT1G, MT1X, MT2A, MT3, MTHFD1L, MTHFD2L, MTUS2, MYCT1, MYH9, MYL12A, MYL12B, MYO1D, MYO1E, MYO1F, MYO6, MYRF, MYRIP, MYT1L, NACA, NAIP, NALCN, NALF1, NAMPT, NAV2, NBEA, NCALD, NCAM1, NCAM2, NCAN, NCK2, NCKAP5, NDRG1, NDRG2, NDST3, NEBL, NECAB1, NEGR1, NEK10, NEO1, NFASC, NFATC2, NFIA, NFIB, NFIX, NFKBIA, NGLY1, NHERF2, NHS, NHSL2, NIBAN1, NID1, NKAIN2, NKAIN3, NLGN1, NLGN4Y, NMD3, NOP56, NOVA1, NPAS2, NPAS3, NPEPPS, NPM1, NRG1, NRGN, NRXN3, NT5DC1, NTM, NTNG1, NTRK2, NTRK3, NUCLEOLIN, NUMB, NWD1, NXN, NXPH1, OAT, OAZ1, OPALIN, OPCML, OPTN, OSBP2, OTUD7A, OXR1, P4HA1, PABPC1, PACRG, PACS1, PACSIN2, PAG1, PALD1, PALM, PALM2AKAP2, PAM, PAQR5, PARD3, PARD3B, PARP14, PARP8, PARVB, PBX1, PBX3, PCBP3, PCDH11X, PCDH7, PCDH9, PCSK2, PCSK6, PDE10A, PDE1A, PDE1C, PDE3A, PDE3B, PDE4B, PDE4D, PDE4DIP, PDE7B, PDK4, PDLIM5, PDZD2, PDZRN3, PDZRN4, PECAM1, PEX5L, PFKFB3, PFKP, PGK1, PHACTR1, PHACTR2, PHACTR3, PHF21A, PHKA1, PHLDB1, PHLPP1, PHYHIPL, PIAS1, PIAS2, PIEZO2, PIK3AP1, PIK3C2B, PIK3CA, PIK3R1, PIM3, PIP4K2A, PKM, PKNOX2, PKP4, PLA2R1, PLAC8, PLAT, PLCB1, PLCB4, PLCG2, PLCL1, PLCXD3, PLD5, PLEKHH1, PLIN2, PLOD2, PLP1, PLPP1, PLPPR1, PLSCR4, PLXDC2, PODXL, POLR2F, POMP, PON2, POU2F2, POU6F2, PPA1, PPARD, PPFIA2, PPFIBP1, PPIP5K2, PPP1CB, PPP1R12A, PPP1R13B, PPP1R15A, PPP1R16B, PPP1R9A, PPP2R2B, PPP2R2C, PRAM1, PRDX1, PRELID2, PREX1, PREX2, PRKACB, PRKAR1A, PRKCA, PRKD1, PRKD3, PRKG1, PRPF40A, PRR5L, PRUNE2, PRX, PRXL2A, PSD3, PSMA1, PTBP1, PTGDS, PTH1R, PTK2, PTMA, PTMS, PTPN13, PTPN2, PTPRB, PTPRD, PTPRE, PTPRK, PTPRM, PTPRN2, PTPRO, PTTG1IP, PXK, QDPR, RAB11A, RAC1, RALYL, RAMP2, RAN, RAPGEF1, RAPGEF2, RAPGEF5, RARB, RASGEF1C, RASGRF2, RASSF4, RASSF8, RB1, RBBP6, RBFOX1, RBM17, RBM47, RBM8A, RBMS2, RBMS3, RBPMS, RCAN2, RCOR1, RCSD1, REL, RERG, RETREG1, RFTN2, RGCC, RGS1, RGS10, RGS4, RGS5, RGS6, RGS7, RGS9, RHBDF2, RHOA, RHOB, RHOC, RIMKLB, RIMS1, RIMS2, RIN3, RIPOR3, RNASET2, RNF144A, RNF144B, RNF149, RNF152, RNF182, RNF220, RNLS, ROBO1, ROBO2, RORA, RPL10, RPL13, RPL13A, RPL19, RPL35A, RPL41, RPL8, RPLP1, RPLP2, RPS12, RPS24, RPS26, RPS27A, RPS28, RPS6KA2, RSRC2, RTN1, RTTN, RUBCNL, RUNX1, RUNX1T1, RYR1, RYR2, RYR3, S100A10, S100A11, S100A6, S100Z, S1PR1, SAMD12, SAP18, SASH1, SCARB1, SCD5, SCIN, SDC4, SDCBP, SDK1, SELENOP, SEMA6A, SEMA6B, SEMA6D, SERF2, SERPINB6, SERPINB9, SERPINI2, SESTD1, SET, SETBP1, SFPQ, SGCD, SGCZ, SGIP1, SGK1, SGPP2, SH3BGRL3, SH3BP4, SH3D19, SH3GL3, SH3KBP1, SH3RF2, SH3RF3, SH3TC2, SHISA9, SHOC1, SHROOM3, SHROOM4, SHTN1, SIK3, SIL1, SIPA1L2, SIRT1, SKI, SLAIN1, SLC12A2, SLC14A1, SLC16A12, SLC1A3, SLC20A2, SLC22A15, SLC22A23, SLC24A2, SLC25A4, SLC2A1, SLC2A3, SLC30A1, SLC35F3, SLC38A2, SLC39A11, SLC39A12, SLC3A2, SLC44A1, SLC44A5, SLC4A11, SLC4A4, SLC4A7, SLC5A11, SLC5A6, SLC6A12, SLC6A20, SLC7A1, SLC7A11, SLC7A5, SLC8A1, SLC9A9, SLCO1A2, SLCO3A1, SLCO4A1, SLIT1, SLIT2, SMAD6, SMAD7, SMIM3, SMTN, SNAP25, SNED1, SNTG1, SNX29, SOBP, SOCS6, SOD2, SORBS1, SORBS2, SORCS1, SORCS3, SOX5, SOX6, SPARC, SPARCL1, SPATA6, SPOCK1, SPOCK2, SPOCK3, SPP1, SPTAN1, SPTBN1, SQSTM1, SRARP, SREBF2, SRGAP1, SRGAP2, SRGAP2B, SRGAP2C, SRGAP3, SRGN, SRP14, SRRM2, SRSF1, SRSF11, SRSF2, SRSF3, SRSF5, SSBP2, SSBP3, SSTR2, ST18, ST6GAL1, ST6GALNAC3, ST8SIA4, ST8SIA6, STARD4, STAT3, STEAP1B, STK17B, STK39, STMN1, STOM, STOX2, STXBP6, SULF2, SUMO2, SUPT3H, SV2C, SVEP1, SYK, SYNE1, SYNJ2, SYNM, SYNPO2, SYT1, SYT14, SYT17, SYTL4, TAB2, TAFA2, TAGLN, TAGLN2, TANC2, TBC1D1, TBC1D14, TBC1D22A, TBC1D2B, TBC1D8, TBC1D9, TBX3, TCF4, TDRD3, TDRP, TENM2, TENM3, TENM4, TF, TFRC, TGFBR1, TJP1, TLE1, TLN1, TLN2, TLR2, TLR4, TM4SF1, TM4SF18, TMC7, TMEFF2, TMEM108, TMEM123, TMEM135, TMEM144, TMEM163, TMEM178B, TMEM184B, TMEM232, TMPO, TMSB10, TMSB4X, TMTC1, TMTC2, TNC, TNFAIP8, TNFRSF19, TNIK, TNS1, TOB1, TOGARAM2, TP53BP2, TPI1, TPM1, TPM4, TPST2, TPT1, TRA2B, TRAK2, TRIM2, TRIM28, TRIM9, TRPM3, TRPS1, TSHZ2, TSPAN14, TTLL7, TUBA1B, TUBB, TUBB4B, TUSC3, TXN, TXNDC12, TXNIP, UBB, UBC, UBE2S, UGT8, UNC5C, UNC79, UPP2, USP15, USP32, USP53, USP54, VAMP5, VAV1, VAV3, VIT, VOPP1, VWF, WDPCP, WDR49, WNT2B, WTAP, WWC2, WWTR1, XAF1, XKR6, XYLT1, YBX1, YBX3, YWHAB, YWHAH, YY1, ZBTB38, ZDHHC11B, ZDHHC20, ZEB2, ZFHX3, ZFHX4, ZFP36L1, ZFPM2, ZMAT1, ZMAT4, ZNF124, ZNF207, ZNF365, ZNF366, ZNF385B, ZNF462, ZNF536, ZNF704
Column: 13073_2025_1519_MOESM1_ESM.xlsx-Table_S9_DLB_vs_PDD-Table_S8_DEGs_across_8_major_cell_types_in_LBD_PDD_and_DLB_vs_NCI

Genes (41): ARHGEF3, CAMK2D, CCSER1, CD44, COLEC12, CSMD1, DLGAP1, DPP10, ELL2, FGF14, GABRB1, GLDC, GPC5, GRID2, KCNIP4, KCNQ5, LRRTM4, LUC7L3, MAOB, MGAT4C, NALF1, NEK10, NPAS2, NRG3, NRXN1, PDE1A, PLEKHA5, RALYL, RIMS2, ROBO2, SAMD4A, SGCZ, SLC14A1, SLC4A4, SLC5A3, STXBP5L, SYT1, TAFA1, TIMM23B, TPST1, ZNF365
Column: 13073_2025_1519_MOESM1_ESM.xlsx-Table_S10_AD_DEG_comparison-Table_S10_AD_DEGs_in_the_in-house_datasets_compared_to_two_published_datasets

Paper: PMC12359983 (part 2 of 2)
